Gene lists read by software from the paper's tables and supplementary files (Rummagene). Names were converted to human gene symbols, whatever the organism studied; row order is not kept.

Genes (37): ASXL1, BCOR, BCORL1, CALR, CBL, CEBPA, CSF3R, DNMT3A, ETV6, EZH2, FLT3, GATA2, IDH1, IDH2, JAK2, KIT, KMT2A, KRAS, MPL, NF1, NPM1, NRAS, PDGFRA, PHF6, PIGA, PPM1D, SETBP1, SF3B1, SH2B3, SRSF2, STAG2, STAT3, TET2, TP53, U2AF1, WT1, ZRSR2
Column: 12935_2022_2451_MOESM1_ESM.xlsx-Table_S2-Unnamed_1
Caption: from MDS patients (n = 20) and healthy donors (n = 8) between February **1**  Additional file 1: Table S1. Clinical and laboratory characteristics of the 20 MDS patients. Table S2. A panel of 38 commonly mutated genes in myeloid hematologic malignancies. Table S3. Mutations detected by the target panel or WES in the MDS patients. Table S4. Gene fusions detected by STAR-Fusion in the 20 MDS patients. Table S5. Differentially expressed genes from the comparison between the HOOK3-FGFR1 positive patient and healthy donors

Genes (19): ASXL1, BCOR, CBL, CCND1, DNMT3A, EZH2, IDH1, KMT2A, PHF6, PPM1D, RUNX1, SETBP1, SF3B1, SRSF2, STAG2, TET2, TP53, U2AF1, ZRSR2
Column: 12935_2022_2451_MOESM1_ESM.xlsx-Table_S3-Unnamed_1

Genes (272): ACCS, ACKR3, ACTN1, ADAM10, ADGRE2, ADGRG3, AHR, AKAP6, ALDH7A1, ALPL, AMPD3, ANKRD34B, ANXA3, AP3B2, APCDD1, AREG, ARHGAP23, ARMC5, ASGR2, ATP2C2, AZU1, BASP1, BPI, BTBD19, BTG3, BTNL8, C1QA, C1QB, C1QC, C2, CA1, CALHM2, CALHM6, CAMP, CAT, CAVIN1, CCL4, CCR2, CCRL2, CD177, CD24, CD34, CD38, CD83, CDKN1A, CEACAM1, CEACAM3, CEBPA, CERCAM, CFB, CFD, CHI3L1, CHRNA7, CLEC5A, CMTM2, CPA3, CPNE3, CPXM1, CR1, CSF1, CSGALNACT1, CTSG, CX3CR1, CXCL1, CXCL10, CXCL2, CXCL3, CXCR1, CXCR2, CYP19A1, CYP2S1, CYP4F3, CYSTM1, DAB2, DCAF12, DHRS13, DLG5, DMD, DMKN, DMTN, DNAAF1, DPPA4, DUSP2, E2F2, EGR2, EIF1B, ELN, EMID1, EPB41L1, EPSTI1, EREG, F13A1, F3, FABP5, FAM53C, FCGR3B, FGFBP2, FGFR1, FLT3, FOLR3, FOSL1, FRAT2, FRMD4B, FSCN1, GATD3, GBP1, GCA, GIMAP8, GK, GPR132, GYG1, H2AC25, H2AC6, HBA1, HBB, HBD, HES1, HLA-B, HLA-DRB1, HLA-DRB5, HLA-F, HLF, HRH2, HSPG2, ICAM1, IER5L, IFI27, IFI44L, IFI6, IL1B, IL1RN, IL23A, ISG15, JCHAIN, KCNJ15, KCNJ2, KRT23, LAMB3, LAPTM4B, LCA5L, LCN2, LDLR, LGALS3BP, LOC102724594, LTF, LY6E, MAFF, MAPK14, MARCKS, MBOAT2, MCTP2, ME3, MERTK, MFSD2A, MGAM, MICAL2, MLF1, MMP25, MMP9, MMRN1, MOK, MPO, MPZL3, MS4A3, MSRB1, MT2A, MX1, MYO7A, MYOM2, NABP1, NEDD4, NELL2, NEU4, NFKBIE, NIBAN1, NLRC4, NLRP3, NPR3, NR4A1, NR4A3, NSUN7, NUAK2, NUSAP1, OPLAH, ORM1, OSBP2, OSBPL8, OTULINL, PADI2, PDE4B, PDZK1IP1, PHLDA1, PHOSPHO1, PIK3AP1, PIP4P2, PLB1, PLCB4, POLR1F, PPP1R3B, PROM1, PRSS57, PRTN3, PTGDS, PTGS2, PTX3, PXDN, PYGL, RAI14, RASGEF1B, RBPMS, REC8, RETN, RGCC, RGS18, RGS6, RIPK2, RNF152, RNF19B, RPH3A, RUFY4, S100A12, S100P, S1PR5, SCN2A, SDC4, SELENBP1, SEMA6B, SERPINB2, SERPING1, SHANK3, SHTN1, SIGLEC1, SIGLEC10, SIGLEC9, SLC25A37, SLC4A1, SLC51A, SLC7A5, SNCA, SOX4, SPON2, SPTBN2, SRPK1, STAG2, SVIL, SYNJ2, TAMALIN, TGFA, THBS1, TLR1, TMEM88, TNF, TNFAIP2, TNFRSF10C, TNFRSF1A, TP53I11, TRPM6, TSPAN2, TUBB6, UGCG, VAMP5, VNN1, VNN2, VSIG4, WARS1, WDFY3, WLS, XRRA1, ZBTB10, ZNF106, ZNF521, ZNF710
Column: 12935_2022_2451_MOESM1_ESM.xlsx-Table_S5-Unnamed_1

Paper: PMC8793161
